Paper: PMC12109863
Gene lists read by software from the paper's tables and supplementary files (Rummagene). Names were converted to human gene symbols, whatever the organism studied; row order is not kept.

Column: diseases-13-00131.nxml-Table_6-Subset_of_Immune_Cells
Genes (11): CXCL10, STAT1, CCR7, IL12RB2, STAT4, CCL20, IFNGR1, CD44, IL1B, TNFRSF18, IL15

Column: diseases-13-00131.nxml-Table_8-Unnamed_0
Genes (12): TP63, KRT14, UPK1A, GSDMC, KRT6A, FOXA1, SNX31, PI3, KRT20, TGM1, GATA3, UPK2
